Gene lists read by software from the paper's tables and supplementary files (Rummagene). Names were converted to human gene symbols, whatever the organism studied; row order is not kept.

Genes (173): APEX1, AR, ARID3A, ATF1, ATF2, ATF3, BACH1, BCL3, BCLAF1, BHLHE40, BRCA1, CBX3, CCNT2, CEBPB, CEBPD, CHD1, CHD2, CHD4, CHD7, CREB1, CTBP2, CTCF, CTCFL, CUX1, E2F1, E2F4, E2F6, EGR1, ELF1, ELK1, ELK4, EP300, ESR1, ESR2, ESRRA, ETS1, EZH2, FLI1, FOS, FOSL2, FOXA1, FOXA2, FOXM1, FOXP2, FOXP3, GABPA, GATA1, GATA2, GATA3, GTF2B, GTF2F1, GTF3C2, HCFC1, HDAC1, HDAC2, HDAC6, HMGN3, HNF1A, HNF4A, HSF1, IKZF1, IRF1, IRF3, IRF4, JUN, JUND, KAT2A, KAT2B, KDM1A, KDM4A, KDM5A, KDM5B, KLF4, MAFF, MAFK, MAX, MAZ, MBD4, MTA3, MXI1, MYBL2, MYC, MYOG, MZF1, NANOG, NCOR1, NELFE, NFATC1, NFE2, NFE2L2, NFIC, NFYA, NFYB, NR2C2, NR2F2, NR3C1, NRF1, NSD2, PAX5, PBX3, PCBP1, PHF8, PML, POLR2A, POLR3A, POU2F2, PRDM1, RAD21, RARA, RBBP5, RCOR1, RELA, REPIN1, REST, RFX5, RUNX1, RUNX3, RXRA, SAP30, SETDB1, SIN3A, SIRT6, SIX5, SMAD1, SMAD4, SMARCB1, SMARCC1, SMARCC2, SMC3, SNAI1, SNAI2, SOX2, SP1, SP2, SP3, SP4, SPI1, SREBF1, SRF, STAT1, STAT3, STAT5A, SUPT20H, SUZ12, TAF1, TAF7, TAL1, TBL1XR1, TBP, TCF12, TCF3, TCF7L2, TEAD4, TF, TFAP2C, THAP1, TP53, TP63, TRIM28, UBTF, USF1, USF2, YY1, ZBTB33, ZBTB7A, ZC3H11A, ZEB1, ZKSCAN1, ZMIZ1, ZNF143, ZNF217, ZNF263, ZNF384
Column: supp_gr.276059.121_Supplemental_Table_S5.xlsx-STable2-Unnamed_2
Caption: Supplemental Material

Genes (90): ACVR1, AHR, APC, ARNT, AURKA, AXIN2, BRCA1, CALCOCO2, CAMK1, CAMK2B, CASP3, CASP7, CCNB1, CCND1, CDK9, CDKN2B, CHD8, CREB1, CREBBP, CSNK1A1, CSNK1E, CXCR4, DVL1, DVL3, FRAT1, FURIN, FZD1, GSK3B, HDAC3, HIF1A, HIPK2, HIPK3, HOXD9, IFNAR2, IKBKB, IQGAP1, IRAK1, JAG1, KAT2B, KAT5, KMT2A, LEF1, MAML2, MAML3, MAP3K1, MAP3K4, MARK2, NCOA3, NCOR2, NFE2L2, NGFR, NOTCH1, NR0B2, NR2C2, NRIP1, NTRK1, PAX7, PPARGC1A, PPP2R5A, PRKCD, PRKCE, PSEN1, PSEN2, PYGO1, RICTOR, RPS6KA3, RXRA, S100B, SERPINE1, SFRP2, SIRT6, SKI, SKIL, SKP1, SMAD1, SMAD4, SMAD5, SMAD9, SOX6, TBL1XR1, TCF4, TCF7, TEAD2, TEAD4, TFDP1, TRIM28, UBE2I, WWTR1, YAP1, ZFP36
Column: supp_gr.276059.121_Supplemental_Table_S9.xlsx-basal-Supplementary_table_S9A_Individual_RWR_results_implemented_for_each_seed_node_complete_version_of_the_results_shown_in_figure_4
Caption: Supplemental Material

Genes (19): AR, ATF4, E2F4, ESRRA, HOXA9, JARID2, KLF5, MEIS1, MSC, NFKBIA, NR1H3, PAX6, SMARCC1, SOX2, SP3, STAT1, TEAD1, ZEB2, ZHX1
Column: supp_gr.276059.121_Supplemental_Table_S9.xlsx-basal-Unnamed_1
Caption: Supplemental Material

Genes (90): ACVR1, ACVR1B, ACVR1C, ACVR2A, ACVR2B, AKT3, ARNT, ATF4, AXIN1, CALCOCO2, CAMK1, CAMK2B, CCNB1, CCND1, CDK1, CDK4, CDK8, CDK9, CHEK1, CHEK2, CREB1, CREBBP, CTBP1, CUL1, CXCL12, DAXX, DVL1, DVL2, EP300, FURIN, FZD2, HSP90AA1, ILK, INHBA, JUN, KAT2A, LRP5, LRP6, MAML2, MAPK3, MARK2, MEF2C, NEDD4, NFKBIA, NOTCH1, NR0B2, PPARGC1A, PPP2CB, PPP3CA, PPP3CC, PRKACA, PSMB4, PSMC5, PTEN, RANBP3, RICTOR, RNF111, RPS6KA2, RPS6KB1, SERPINE1, SFRP2, SIRT6, SKI, SKIL, SMAD1, SMAD2, SMAD4, SMAD5, SMAD9, SMURF2, STK38, SUMO1, TEAD2, TEAD4, TGFBR1, TGFBR2, TLE1, TP53, TP53BP1, TRAF6, UBB, UBE2M, VAV2, WNT3A, WNT7A, WWTR1, XIAP, XPO1, YAP1, ZFYVE9
Column: supp_gr.276059.121_Supplemental_Table_S9.xlsx-luminal-Supplemental_Table_S9B_Individual_RWR_results_implemented_for_each_seed_node_subset_of_the_results_shown_in_Figure_4
Caption: Supplemental Material

Genes (16): AHR, EBF1, ESRRA, JARID2, KLF5, MEF2B, NFATC1, OTX2, PBX3, RUNX2, SMAD2, SMAD4, SOX2, TCF7, TEAD1, ZEB2
Column: supp_gr.276059.121_Supplemental_Table_S9.xlsx-luminal-Unnamed_1
Caption: Supplemental Material

Genes (20): APBB1, ATF2, BRCA2, E2F1, ESR1, ETV6, FOXA1, FOXP3, HIPK2, HOXB7, IKZF1, JUN, MRTFA, NFE2L2, NPM1, PAX6, PRDM2, SREBF2, TF, ZFP36
Column: supp_gr.276059.121_Supplemental_Table_S4.xlsx-STable1-Unnamed_1
Caption: Supplemental Material

Paper: PMC8997347
